Paper: PMC8343402
Source: Rummagene, which extracts columns of genes from supplementary tables. Genes are given as human symbols even where the study used another organism, and not in the table's order.

Column: Data_Sheet_1.xlsx-Supplementary_Table5-Unnamed_1
Caption: United States showed an average RIN value of 9.25 with a range of 7.9–10 (**Supplementary Table 1**)  Click here for additional data file
Genes (296): PLCG1, GCLC, COG4, AAK1, DYNC1I2, PLXNA1, LEF1, NPHP1, NSF, MGAT2, KHSRP, EXOSC7, COL1A2, SEC31A, ERBB2, MYH11, ATF3, COL4A1, SPTBN1, RAP1B, NCF2, A2M, LAMC1, IQGAP1, FGF2, ANXA2, PARP1, WDR19, DYNC1LI2, MAD2L1, GSS, XBP1, GGCT, STX12, MAN1A2, PTK2B, BARD1, AGRN, PSMB6, CREBBP, PSME2, NRP1, AURKB, DPAGT1, PSMB3, NCF1, MCM4, PSMA5, MGAT4B, MGST1, GPX4, PDIA6, GGT1, PLK1, TUBA1A, LAMA5, FOXO3, FABP1, NAPA, IGFBP1, ACTG1, IFT172, CAT, DYNC2LI1, LPCAT1, ITGB1, ITGA3, ITGAV, ALG1, DNAJC3, PSME1, PRIM1, HYOU1, APOE, DCTN1, STUB1, VAT1, P4HB, PSMA7, KDELR3, KIF11, CDK1, HSPA8, RCN1, NOX4, GAS6, DPM1, DDOST, ARG1, VEGFA, MAN1C1, ACTA2, STX5, COG3, MYLK, ALB, JUP, NAPG, PSMB10, MAPK3, HSP90B1, MCM6, VCAN, RNF220, PPP2R5B, RHOA, WFS1, NCF4, MAN2A1, LAMB1, CENPP, P4HA1, EXOSC1, GANAB, HSPA5, RBPJ, JAK2, NCAPG, HSPG2, RAB33B, RHOB, TFRC, IGF2R, APP, CNN2, MAGED2, OPTN, POLE, PCSK9, TPM1, RANGAP1, DYNC1LI1, SMC2, IFT56, COL1A1, NAPB, FUT8, PCM1, EXOSC3, PSMB8, STX6, COG2, DPM3, PNPT1, CTNNB1, HSPA9, PSMD14, NF1, TOP2A, DCP2, PCNA, MPO, NFKB1, ALG3, MBTPS1, PSMA1, SOD2, JUN, LMO7, MCM7, MYC, DNM1, HSPA1B, GAB1, ALG9, VHL, TCTN3, LRP10, B4GALT1, DNAJB11, DOLPP1, MGAT3, RPA2, AP1S2, ARNT, EXOSC4, PSMD9, PIP5K1C, ATF4, GCLM, WDHD1, GOLIM4, CHTF18, HSPA1A, MKI67, BMP4, IDH1, CALR, FGF10, NCAPG2, COG1, PSMA8, CUL7, TUSC3, SIRT1, EXOSC8, GOSR2, RRM1, DAD1, IQGAP2, NCAPD2, COL18A1, IMPDH1, NPHP4, IFT122, SMARCD3, KLHL11, EP300, TRIO, DPM2, HIF1A, TUBB4A, MYL12B, SPTAN1, SIN3A, ACTN1, GPC1, PSMB9, ABL1, MAN2A2, CHEK1, PSMD13, COG5, NCOR2, COG8, ANXA1, EPAS1, LIMD1, SCCPDH, MMP2, PXN, EXOSC9, GOLGA5, DIS3, C3, EXOSC2, ALG5, IFT43, MGAT4A, B9D1, RPN2, SPARC, SPTB, TAOK1, LRP2, GLI2, XYLT2, PSMD10, NOTCH1, CUX1, DYNC1H1, PRKCD, SHH, RRM2, STT3B, UBR1, KNTC1, ALG10B, BUB1, TGFB2, BET1L, DDIT3, MCM3, ATF6, MYH10, CC2D2A, CTTN, HIF3A, EXOSC5, FGFR2, STT3A, LTF, FEN1, CDC45, TLN1, RPN1, ZFP36L1, MOGS, MCM5, FBN1, KIF1A, ARFGAP1, CDC6, YKT6, SERPINH1, MGAT5B, CYFIP1, CTNNA1, GOSR1, QSOX1, COL7A1, CYBB, MGAT1, HSPA2, MCM2, ALG6

Column: Data_Sheet_1.xlsx-Supplementary_Table6-Supplementary_Table_6_Proteins_corresponding_to_75_differentially_expressed_genes_in_a_key_network_cluster_shown_in_Supplementary_Figure_7
Caption: United States showed an average RIN value of 9.25 with a range of 7.9–10 (**Supplementary Table 1**)  Click here for additional data file
Genes (75): CDK1, PLK1, VHL, FOS, LEF1, EZH2, CTNNB1, BARD1, PSMA8, HSPA1A, AURKB, NCAPG2, MCM7, MCM6, POLE, PSMB3, NOTCH1, RBPJ, FOXO1, KIF11, N4BP3, PSMB9, SMC2, EP300, PSMA5, NCAPD2, PRIM1, BUB1, PSMA1, PSMD14, HSPA1B, HIF3A, MAD2L1, MAPK3, HSPA8, MYC, CDC45, PSMD10, PSMB6, PSME1, JUN, HSPA9, NOTCH4, PCNA, NCAPG, HSPA5, HIF1A, MCM4, SHH, CENPP, PSMD13, HSPA2, TAOK1, ARNT, MCM2, RRM2, EPAS1, PPP2R5B, MCM3, CDC6, CHEK1, PSMB8, HSPB1, PSMD9, SIRT1, RRM1, GLI2, NFKB1, PSMB10, FOXO3, LIMD1, RANGAP1, KNTC1, PSMA7, NF1

Column: Data_Sheet_1.xlsx-Supplementary_Table7-Supplementary_Table_7_Transcription_factors_among_the_297_network_nodes_and_their_interactions
Caption: United States showed an average RIN value of 9.25 with a range of 7.9–10 (**Supplementary Table 1**)  Click here for additional data file
Genes (28): RBPJ, CUX1, DDIT3, EPAS1, JUN, CTNNB1, NFKB1, CREBBP, SIRT1, LEF1, EP300, PARP1, SHH, ARNT, GLI2, ATF3, NOTCH1, LMO7, MYC, FGF2, ATF4, FOXO3, SIN3A, HSPA1A, ATF6, NF1, HIF1A, XBP1
